Paper: PMC2270805
Gene lists read by software from the paper's tables and supplementary files (Rummagene). Names were converted to human gene symbols, whatever the organism studied; row order is not kept.

Column: 1471-2350-9-12.nxml--Gene
Caption: with BMI in a longitudinal sample of 5000 children assessed at 4, 7 and **1**  Selected candidate SNPsPPARGAPOA2ADRB2PPARANROB2GNB3ENPP1ADRB3INSIG2
Genes (8): APOA2, PPARA, GNB3, ENPP1, ADRB2, PPARG, INSIG2, ADRB3
